Gene lists read by software from the paper's tables and supplementary files (Rummagene). Names were converted to human gene symbols, whatever the organism studied; row order is not kept.

Genes (5): CD4, CD7, OAS1, RSAD2, SOCS2
Column: jix400_suppl_supplemental_table_2.docx-0-Gene_name
Caption: Click here for additional data file

Paper: PMC5853440
